Paper: PMC10812427
Gene lists read by software from the paper's tables and supplementary files (Rummagene). Names were converted to human gene symbols, whatever the organism studied; row order is not kept.

Column: animals-14-00217.nxml-Table_1-Gene_Name
Genes (50): SLC9A6 KCNE5 ITM2A NDP TRPC5 ADGRG2 VSIG1 CD40LG EDA NOX1 CACNA1F SRPX2 CLTRN GDPD2 SLC7A3 CXCR3 OR13H1 CYBB AMOT PTCHD1 GRIA3 GLRA2 GPC4 HEPH ATP7A SLC9A7 PORCN GUCY2F CLDN2 CYSLTR1 IL1RAPL1 BRS3 ATP6AP2 ACE2 PHEX XK RS1 ENOX2 PCDH19 GJB1 CLCN5 GRPR AGTR2 P2RY4 EDA2R HTR2C TENM1 EFNB1 GPR174 NLGN3

Column: animals-14-00217.nxml-Table_2-Gene_Name
Genes (130): IL13RA1 GDPD2 GPR101 SLC16A2 SLC25A14 AVPR2 XG PRRG1 NALF2 PCDH19 GRIA3 PCDH11X CYSLTR1 IL13RA2 KCNE5 CYBB IL3RA PRRG3 RS1 SLC25A5 GLRA2 SLC9A7 AGTR2 CXCR3 SRPX2 STS CD40LG TRPC5 ITM2A PORCN PLP1 SLC9A6 GJB1 CLDN34 GPC3 BGN SMIM9 IL9R SLC7A3 PGRMC1 NLGN3 XK GRPR IL1RAPL2 MSN PLP2 CRIPTO3 PTCHD1 TLR7 OPN1MW2 CNGA2 CRLF2 AMOT SLC6A8 TENM1 NDP EDA IL2RG GABRQ CACNA1F OPN1MW GPR82 APOO ATP11C CT83 P2RY8 CD99L2 P2RY10 AMELX ENOX2 ATP2B3 SLITRK4 EFNB1 CSF2RA MAGT1 NOX1 CLDN2 CLCN5 HTR2C NLGN4X GPR34 PLXNA3 MMGT1 TMEM47 CLTRN IL1RAPL1 GPR173 GPR50 ADGRG2 PLXNB3 GPM6B LAMP2 SLC6A14 ACE2 GPR143 GPR119 SLITRK2 TLR8 HEPH KCND1 ANOS1 SRPX CD99 GUCY2F VAMP7 TSPAN7 EDA2R PHEX ATP1B4 OR13H1 XKRX SYP DMD MOSPD2 BRS3 GABRA3 P2RY4 ATP6AP1 GPC4 L1CAM SLC38A5 OPN1LW BCAP31 VSIG1 ATP7A GPR174 ATP6AP2 LPAR4 OPN1MW3 IRAK1

Column: animals-14-00217.nxml-Table_4-Gene_Name
Genes (60): SLC6A14 SLITRK4 KCND1 DMD NALF2 CNGA2 ANOS1 CRLF2 PLXNA3 ATP2B3 LPAR4 XG BCAP31 PRRG1 GABRQ SLC6A8 CSF2RA BGN GPR101 CT83 SYP P2RY10 GPC3 SLC25A14 AVPR2 P2RY8 APOO GPR173 SLITRK2 ATP11C GPR119 CD99L2 PLP1 IL13RA2 GPR82 VAMP7 GABRA3 MAGT1 ATP1B4 MOSPD2 GPR50 SRPX L1CAM IL13RA1 STS XKRX GPR34 OPN1MW ATP6AP1 SLC25A5 SMIM9 LAMP2 PGRMC1 IL1RAPL2 TSPAN7 SLC38A5 IRAK1 PLXNB3 SLC16A2 PLP2
